Paper: PMC8995862
Source: Rummagene, which extracts columns of genes from supplementary tables. Genes are given as human symbols even where the study used another organism, and not in the table's order.

Column: DataSheet1.xlsx-S1-Table_S1_m6A_regulators_enrolled_in_this_study
Caption: Click here for additional data file
Genes (23): ALKBH5, YTHDF1, YTHDF3, FMR1, LRPPRC, HNRNPA2B1, FTO, RBM15B, IGF2BP3, ZC3H13, METTL3, YTHDC1, YTHDF2, WTAP, VIRMA, IGF2BP1, YTHDC2, HNRNPC, RBMX, IGF2BP2, RBM15, METTL16, METTL14

Column: DataSheet1.xlsx-S3-Table_S3_Correlation_analysis_of_m6A_regulator_and_transcription_factors
Caption: Click here for additional data file
Genes (88): AFF4, RCOR1, STAT5B, PRKDC, TERF2, YY1, SUMO1, RBBP5, BRD3, NCAPG, SP2, SFPQ, ATF1, SMARCC2, JARID2, SMC3, BRD4, FOXM1, MED12, HSF2, WDR5, CENPA, KDM5B, POLR3A, PIAS1, NR2C2, EZH1, HCFC1, TBL1XR1, GABPA, DYRK1A, DNMT3A, EP400, ELF1, RNF2, SSRP1, MECP2, SMC1A, SIN3A, NRF1, SF1, KDM1A, LIN9, E2F6, DNMT1, CREBBP, CBX3, ATF7, SMARCC1, CBX5, HDAC2, KAT2B, TAF1, CHD1, EHMT2, JMJD1C, TBP, MEF2A, POLR2B, BRCA1, ADNP, LMNB1, TCF12, ZBTB33, KDM5A, XRN2, CHD2, ERCC6, EZH2, ATF2, FOXO3, SUMO2, UBTF, E2F3, BRD1, SRF, NCOR2, POU2F1, BDP1, BRD2, KDM3A, RBL2, TTF2, TERF1, CHD8, GTF2I, ELK4, SOX4

Column: DataSheet1.xlsx-S3-Unnamed_1
Caption: Click here for additional data file
Genes (14): FMR1, ZC3H13, FTO, LRPPRC, YTHDF2, HNRNPC, RBM15, YTHDF1, WTAP, YTHDF3, YTHDC1, YTHDC2, RBM15B, HNRNPA2B1

Column: DataSheet1.xlsx-S4-Table_S4_Univariate_Cox_analysis_of_the_prognosis_related_overlap_genes
Caption: Click here for additional data file
Genes (301): TLR2, KIF14, NCAPG, GFRA3, TOP2A, ITPKB, PENK, ADCY9, BUB1B, NDC80, CD47, PGAP3, TBCD, PLA2G3, BCAT2, TMEM223, C1QBP, CKS2, SLC15A1, CIB2, LPCAT4, SHCBP1, NUP62CL, NBN, AQP5, ARHGAP11A, AGPS, DENND2B, MAD2L1, ECT2, MOCOS, NFIX, CDC50B, DAAM2, SIX1, N4BP2L1, CD83, BTG3, KYNU, BEND5, NUDT15, LTBP2, GPD1L, MKNK2, DUSP4, WDTC1, SYNJ1, ARID4A, PCF11, GSTO1, GREB1L, CYB561, TCTN1, UNC13B, SCNN1B, PLXNA2, PTGES, ARSL, CEP55, SMURF2, MTIF2, IRX5, RFX5, FST, BRCA1, CDON, PBXIP1, CD81, SCUBE2, PTRH2, CTSF, PPP1R13B, PIK3R3, LPGAT1, FBXO42, WLS, AQP4, TWF1, LPL, FURIN, PDZD8, ARTN, NUSAP1, ZNF493, PTHLH, FOSL2, SRSF11, IL1R2, HLA-DRA, TNIK, UBTD1, INHA, TLR6, SLC29A1, TNFSF11, KPNA2, EREG, SRP72, TK1, C1orf116, FAT1, BLM, SCTR, AUTS2, MTMR11, ALDH6A1, CDK1, PLAUR, PAM, ZBTB7C, CKAP4, ITGA6, ST8SIA1, SNED1, ENTPD3, GMPPA, FAM149A, HADH, TDP2, NMB, DNAJC9, SCMH1, RDX, FUT4, ITGB4, PLIN3, CERS4, DDX21, ZNF14, ORC2, ROM1, HELZ, LTBP3, PSMB6, KAT8, PGD, HLA-DPB1, VNN1, BUB3, CLPX, TXNDC9, DLGAP5, XPNPEP1, OSGIN2, EGLN3, PTPRH, ACO2, MELK, TLE2, TXN, CLUL1, MAN1C1, THRA, ZWILCH, ROGDI, SDC4, KIF23, CACNA2D2, CCNA2, METTL5, VAMP8, RIPK2, TNS1, UBP1, BCL11A, ZWINT, PDLIM5, CD74, INPP5J, ICAM1, SOX13, MAP3K13, LAMC2, GALNT2, PRSS12, PSMB7, KIF11, SORL1, EIF3J, ABAT, HMMR, PARM1, PRDM16, RERE, KIAA0319L, OAS1, WFDC2, KLF4, CIITA, METTL8, RHOF, SMARCD3, NAMPT, GPI, ERLIN1, USP4, ATP8B3, BUB1, LAMP3, FANCI, BMAL2, TICAM1, KCNS3, RAB3B, TRIM38, GNG4, PTER, CDA, RABGAP1L, SASH1, MCM10, GZMB, PNMA2, SALL2, SPSB3, ROS1, CHST11, TMEM38B, ETV5, MKI67, FOSL1, DDX10, LYST, KLRC3, PTPRN, GJB3, SPOCK1, GNB5, RAB11FIP3, POLQ, KIF18A, A4GALT, APOL2, SLCO1B3, TPRKB, ITPKA, PHB2, NOP10, DTL, CCNE1, SNN, HSDL2, MGP, WDR37, ASAP3, RRM2, ARRB1, PDSS1, NEK2, BCAR3, RPE, FAAH, MMADHC, OGT, ASPM, LRIG1, DSC2, ENPP1, RAD51, CLIP1, CROCC, IFT57, WDR43, BTG2, MBNL1, GLS2, ZBTB48, SLC6A6, CCDC90B, TSC2, TNNC1, SMARCA2, MTR, TUBA4A, TMEM8B, CDKL2, SCAI, ARL14, ZMYM3, BEX4, ICAM4, PRDM2, FBLN5, DKK1, CRYM, MOAP1, C3orf18, ARHGEF17, SLC47A1, ZNF211, ELOVL6, ZNF136, GTPBP4, CRY2, HLA-DPA1, ZNF682, ELN, AP1AR, MUC16, RGS20, GAL
